Source: Rummagene, which extracts columns of genes from supplementary tables. Genes are given as human symbols even where the study used another organism, and not in the table's order.

Genes (5): GRN, APOE, TMEM106B, ABCC9, KCNMB2
Column: 40478_2021_1250_MOESM1_ESM.docx-1-Gene
Caption: Phenotypic data from NACC (March 202**1**)  Additional file 1. Supplemental Table 1 for a summary of the rare conditions excluded from the NACC sample; these conditions are extremely rare among ROSMAP participants. ROSMAP participants included in the Nelson et al. 2014 hippocampal sclerosis (HS) genome wise association study (GWAS) were explicitly excluded from the current study; NACC participants were only included in the current study if version 10 NACC neuropathology (NP) data were available, which were not collected until after 2014. LATE-NC = limbic-predominant age-related TDP-43 encephalopathy neuropathological change; HS = hippocampal sclerosis; NACC = National Alzheimer's Coordinating Center; ROSMAP = Religious Orders Study and Rush Memory and Aging Project; GWAS = genome wide association study

Paper: PMC8442328
